Paper: PMC11450717
Source: Rummagene, which extracts columns of genes from supplementary tables. Genes are given as human symbols even where the study used another organism, and not in the table's order.

Column: fgene-15-1451024.nxml-TABLE_2-Gene
Genes (7): AMPH, ARHGDIA, ATP5PD, CAPG, EPB41L2, TPM3, VTI1A

Column: fgene-15-1451024.nxml-TABLE_3-Gene
Genes (27): ACBD5, ATXN7, BBS7, C3, CC2D2A, CNNM4, CRB1, EMC1, ESPN, GRK1, GRM6, IMPDH1, INVS, MYO7A, NPHP4, OFD1, PCDH15, PLA2G5, POC1B, PRDM13, RGS9, RPGRIP1L, SAMD11, SLC24A1, SLC4A7, TTPA, WDPCP
